Paper: PMC8940936
Gene lists read by software from the paper's tables and supplementary files (Rummagene). Names were converted to human gene symbols, whatever the organism studied; row order is not kept.

Column: 41598_2022_8870_MOESM6_ESM.xlsx-mouse_human_percs-Unnamed_2
Caption: cell states were detected at much lower frequencies in these human samples (Supplemental Table **2**)  Supplementary Table 2
Genes (36): ACTA2 ACTG2 ATF3 BTG2 CCN1 CDC20 CENPA CENPF CKS2 CNN1 EGR1 EGR2 FGG FOS H2AZ1 HMGB2 HSPA1A ID3 JUN KRT15 MKI67 MYL6 MYL9 MYLK PTX3 SFRP1 SLPI SOCS3 STMN1 TAGLN TPM1 TPM2 TSPAN8 TUBA1B UBE2C ZFP36
